Paper: PMC5355068
Gene lists read by software from the paper's tables and supplementary files (Rummagene). Names were converted to human gene symbols, whatever the organism studied; row order is not kept.

Column: oncotarget-08-12941.nxml--Gene
Caption: at the cell level, we performed fluorescence in situ hybridization (FISH) analysis of the DDR**2**  FISH analysis of recurrently amplified RTK genesDD areaDDR2ERBB3NTRK1FGFR3ROS1
Genes (5): DDR2 ERBB3 FGFR3 NTRK1 ROS1

Column: oncotarget-08-12941-s004.xlsx-S_Table_3-Unnamed_2
Caption: mutated genes were identified. By contrast, gene amplifications were frequently observed (Figure 1 and **Supplementary Table 3**)
Genes (29): AKT1 ARID1A ARID2 CD274 CDK4 CRKL DDR2 EP300 ERBB3 ESR1 EZH2 FGFR3 GNAS HRAS IDH1 IGF1R IGF2 KEAP1 MAP2K4 MAP3K4 MDM2 MDM4 MTOR MYC NTRK1 RAC1 ROS1 SMARCA4 STK11

Column: oncotarget-08-12941-s003.xlsx-S_Table_2-Unnamed_8
Caption: mutations (single nucleotide variations and short insertions and deletions) per patient after SNP elimination (**Supplementary Table 2**)
Genes (35): ACTN4 ARID1A ATM BAP1 BARD1 BRCA2 CHEK2 CREBBP EGFR ENO1 EP300 ERBB2 EZH2 FGFR1 FGFR4 FLT3 GNAS KIT LARP1 MAP3K1 MAP3K4 MDM2 MET NF1 NFE2L2 NOTCH1 NOTCH2 NRG1 PRKCI ROCK1 ROS1 SETBP1 SETD2 STK11 TP53

Column: oncotarget-08-12941-s002.xlsx-S_Table_1-Supplementary_Table_1_NCC_oncopanel_v3_gene_list
Caption: oncopanel v3, which was developed for genomic testing to select suitable molecular targeted therapies (**Supplementary Table 1**)
Genes (104): ABL1 ACTN4 AKT1 AKT2 AKT3 ALK APC ARID1A ARID2 ATM AXIN1 AXL BAP1 BARD1 BCL2L11 BRAF BRCA1 BRCA2 CCND1 CD274 CDK4 CDKN2A CHEK2 CREBBP CRKL CTNNB1 CUL3 DDR2 EGFR ENO1 EP300 ERBB2 ERBB3 ERBB4 ESR1 EZH2 FBXW7 FGFR1 FGFR2 FGFR3 FGFR4 FLT3 GNAS HRAS IDH1 IDH2 IGF1R IGF2 IL7R JAK1 JAK2 JAK3 KEAP1 KIT KRAS MAP2K1 MAP2K4 MAP3K1 MAP3K4 MDM2 MDM4 MET MTOR MYC MYCN NF1 NFE2L2 NOTCH1 NOTCH2 NOTCH3 NRAS NRG1 NT5C2 NTRK1 PALB2 PBRM1 PDGFRA PDGFRB PIK3CA PIK3R1 PIK3R2 PRKCI PTCH1 PTEN RAC1 RAC2 RAD51C RAF1 RB1 RET RHOA ROCK1 ROCK2 ROS1 SETBP1 SETD2 SMAD4 SMARCA4 SMO STAT3 STK11 TP53 TSC1 VHL

Column: oncotarget-08-12941-s002.xlsx-S_Table_1-Unnamed_1
Caption: oncopanel v3, which was developed for genomic testing to select suitable molecular targeted therapies (**Supplementary Table 1**)
Genes (16): AKT3 ALK AXL BRAF EGFR ERBB4 FGFR1 FGFR2 FGFR3 NOTCH1 NRG1 NTRK1 PDGFRA RAF1 RET ROS1
